Gene lists read by software from the paper's tables and supplementary files (Rummagene). Names were converted to human gene symbols, whatever the organism studied; row order is not kept.

Genes (21): ABCA1, ABCG1, APOA1, CCL2, CD36, FMO1, FMO2, FMO3, FMO4, FMO5, IL10, IL4, IL6, MMP9, MPO, NPC1L1, PON1, SCARB1, SOD2, SRA1, TNF
Column: 41598_2018_Article_29849.nxml--Unnamed_0
Caption: (PON1), and a matrix metalloproteinase gene (MMP9) were analyzed by real-time PCR analysis (Table **2**)  Gene analysis from mice liverControl Vs SOPro-inflammatory genesIL-1 alphaIL-1betaIL-6MCP-1MPOTNF-alphaAnti-inflammatory genesIL-4IL-10Scavenger receptorsCD36SRA1Antioxidant genesCatalaseMn-SODRCT genesAPOA1PON1ABCA1ABCG1SRB1NPC1L1Transcription factorsLxRFxRPxRMatrix metalloproteaseMMP-9Flavin monooxygenasesFMO1FMO2FMO3FMO4FMO5

Genes (26): ABCA1, ABCG1, APOA1, CCL2, CD36, CD4, CD68, CYP7A1, DOCK2, FMO1, FMO2, FMO3, FMO4, FMO5, IL10, IL4, IL6, MMP9, MPO, NPC1L1, NR1H4, NR1I2, OLR1, PON1, SCARB1, SRA1
Column: 41598_2018_29849_MOESM1_ESM.docx-0-Target
Caption: As shown in Supplementary Fig. **1**  Supplemental material

Paper: PMC6095901
